Paper: PMC9578146
Source: Rummagene, which extracts columns of genes from supplementary tables. Genes are given as human symbols even where the study used another organism, and not in the table's order.

Column: fonc-12-986827.nxml--Gene
Caption: 55 PRGs acquired from the previous studies are listed in **Table 1**  Pyroptosis-related Gene Signature with the Prognosis of Hepato cellular CarcinomaBAK1BAXCASP1CASP3CASP4CASP5CHMP2ACHMP2BCHMP3CHMP4ACHMP4BCHMP4CCHMP6CHMP7CYCSELANEGSDMDGSDMEGZMBHMGB1IL18IL1AIL1BIRF1IRF2TP53TP63AIM2CASP6CASP8CASP9GPX4GSDMAGSDMBGSDMCIL6NLRC4NLRP1NLRP2NLRP3NLRP6NLRP7NOD1NOD2PJVKPLCG1PRKACAPYCARDSCAF11TIRAPTNFGZMAPLK1DHX9DFNA5
Genes (54): AIM2 BAK1 BAX CASP1 CASP3 CASP4 CASP5 CASP6 CASP8 CASP9 CHMP2A CHMP2B CHMP3 CHMP4A CHMP4B CHMP4C CHMP6 CHMP7 CYCS DHX9 ELANE GPX4 GSDMA GSDMB GSDMC GSDMD GSDME GZMA GZMB HMGB1 IL18 IL1A IL1B IL6 IRF1 IRF2 NLRC4 NLRP1 NLRP2 NLRP3 NLRP6 NLRP7 NOD1 NOD2 PJVK PLCG1 PLK1 PRKACA PYCARD SCAF11 TIRAP TNF TP53 TP63
